Gene lists read by software from the paper's tables and supplementary files (Rummagene). Names were converted to human gene symbols, whatever the organism studied; row order is not kept.

Genes (6): RPS17, RPS20, RPS21, RPS18, RPS19, RPS16
Column: S2513843X24000458sup001.pdf-2-S15

Paper: PMC11658950
